Paper: PMC11037062
Gene lists read by software from the paper's tables and supplementary files (Rummagene). Names were converted to human gene symbols, whatever the organism studied; row order is not kept.

Column: WJGO-16-1668.nxml-Table_1-Gene
Genes (8): B2M, CARD11, CDKN2A, CDKN2B, CXCR4, ERBB4, RELN, STAT3
